Paper: PMC11867270
Source: Rummagene, which extracts columns of genes from supplementary tables. Genes are given as human symbols even where the study used another organism, and not in the table's order.

Column: main.nxml-Table_1-Abbr
Genes (7): IGFBP7, SPN, HLA-DMA, RASL12, S100A6, MITF, HOXD13
